Paper: PMC7381249
Source: Rummagene, which extracts columns of genes from supplementary tables. Genes are given as human symbols even where the study used another organism, and not in the table's order.

Column: Table_1.DOCX-0-Target
Caption: for CYBR® Green assays were purchased from Sigma and the sequences are presented in **Supplementary Table 1**  Click here for additional data file
Genes (13): BCL2 FOXO1 IGF1 IGF1R IL7R INSR IRS1 IRS2 PTEN SETD7 SIRT1 SOD2 TCF7
